Paper: PMC12000516
Gene lists read by software from the paper's tables and supplementary files (Rummagene). Names were converted to human gene symbols, whatever the organism studied; row order is not kept.

Column: 42003_2025_Article_8067.nxml-Table_1-Primer
Genes (25): HSPB1 TFAP2A NDRG1 ACSL1 MYCN FTH1 ATF2 DLD GAPDH HIF1A TP53 PPARG NR3C1 CD82 FABP4 TFRC GPX4 PANX2 RARRES2 SLC7A11 PEX2 JUN PTGS2 SLC40A1 VDR

Column: 42003_2025_8067_MOESM2_ESM.xlsx-Fig1e-Unnamed_0
Genes (15): HIF1A RARRES2 VDR JUN FABP4 PANX2 PPARG PEX2 ATF2 DLD ACSL1 MYCN CD82 NDRG1 TFAP2A

Column: 42003_2025_8067_MOESM2_ESM.xlsx-Fig2k-Unnamed_0; 42003_2025_8067_MOESM2_ESM.xlsx-Fig3h-Unnamed_0
Genes (5): HSPB1 GPX4 PTGS2 FTH1 TFRC

Column: 42003_2025_8067_MOESM2_ESM.xlsx-Fig5m-Unnamed_0
Genes (7): GPX4 FTH1 SLC7A11 HSPB1 TP53 TFRC PTGS2

Column: 42003_2025_8067_MOESM2_ESM.xlsx-Fig6d-Unnamed_0
Genes (5): SLC7A11 GPX4 TP53 NR3C1 CD82
